Paper: PMC10906099
Source: Rummagene, which extracts columns of genes from supplementary tables. Genes are given as human symbols even where the study used another organism, and not in the table's order.

Column: develop-151-201867-TableS6.xlsx-Table_S6-Unnamed_8
Genes (20): AGRN APLNR CALCR CDH5 CHDH ENTPD1 ESAM F11R FN1 IGF1 KIT MPZ NAMPT PECAM1 PTN PTPRC PTPRM THBS1 VEGFA VWF

Column: develop-151-201867-TableS6.xlsx-Table_S6-Unnamed_20
Genes (31): AGRN APLNR CALCR CDH5 CHDH ENHO ENTPD1 ESAM F11R FN1 GRN IGF1 KIT LIFR MIF MPZ NAMPT NCAM1 PECAM1 PTN PTPRC PTPRM RELN RNASE2 SEMA3B SEMA3F THBS1 THPO TNFSF12 VEGFA VWF
